Paper: PMC5588523
Source: Rummagene, which extracts columns of genes from supplementary tables. Genes are given as human symbols even where the study used another organism, and not in the table's order.

Column: mpp-0025-0003.nxml--M2_phenotype
Caption: histocompatibility complex class II (MHC II), which attract T cells [34,69,70]. Transformation to the M**1**  Microglial markers that are considered typical for the M1 and M2 phenotypesCD206CD209Ym-1CD68Mrc1CD163CD204Fizz1 (Relmα)Dectin-1
Genes (5): CD163 CD209 CD68 MRC1 MSR1
